Paper: PMC6343684
Gene lists read by software from the paper's tables and supplementary files (Rummagene). Names were converted to human gene symbols, whatever the organism studied; row order is not kept.

Column: kcbt-20-01-1504720-s001.docx-0-ABCB1_MDR1
Caption: Supplemental Material
Genes (55): BRAF, ADH1B, ASXL1, ARID5B, CD22, CDC73, BRD4, BTG2, CDK12, CDH1, AKT1, BAP1, ATR, BCL2L2, BTK, BCL2L1, BCL2, ALK, CD70, CDA, BRCA1, AP3B1, ARID1A, BUB1B, ARAF, AIP, CBL, BRIP1, AXIN1, BTLA, ATM, B2M, ARID2, ATRX, BLM, CCND1, AR, BRCA2, CD58, AURKA, AKT3, AMER1, ALDH2, CALR, CCNE1, BCORL1, CDK10, BARD1, CCT6B, AURKB, AXL, AKT2, APC, ACTB, BMPR1A

Column: kcbt-20-01-1504720-s001.docx-0-CDK4
Caption: Supplemental Material
Genes (47): DICER1, CRKL, EGFR, CTLA4, CSF1R, CYLD, CROT, CTCF, DAB2, CEBPA, DOCK1, CREBBP, EP300, DLG2, CYP19A1, CHD4, CDK8, CUX1, CSF3R, CEP57, CTNNB1, CDK6, DNM2, CDKN1B, EBF1, DDX1, EED, EGR1, DUSP2, CXCR4, DIS3L2, CDKN2A, CDKN2C, CDKN1C, ECT2L, DDR2, CHEK1, DOT1L, CHEK2, ERBB3, CKS1B, DHFR, CDKN2B, EPCAM, DAXX, DPYD, EPHA3

Column: kcbt-20-01-1504720-s001.docx-0-ERBB4
Caption: Supplemental Material
Genes (57): EWSR1, FAT1, HBA2, FANCB, GNAQ, GSTP1, HBA1, GATA6, ERCC2, ETV1, GRIN2A, EXT2, GPC3, HDAC2, GNA11, FANCG, FLCN, ESR1, FANCL, HDAC4, HDAC1, ERCC1, EZH2, GATA1, FANCI, FGFR3, GATA3, GADD45B, GSTM1, ERCC5, FCGR2B, FGFR4, ERCC4, GNAS, FIP1L1, GRM3, FH, FANCC, ETV4, EXT1, FGFR1, ERCC3, HDAC7, GATA2, FANCE, FLT3, GNA13, FGF19, FANCF, FANCM, GATA4, HBB, FANCD2, FANCA, FGFR2, FBXO11, GSTT1

Column: kcbt-20-01-1504720-s001.docx-0-HGF
Caption: Supplemental Material
Genes (56): MECOM, MDM4, LSP1, IDH1, INPP4B, MLH1, IRF4, MEF2B, KMT2B, KMT2C, MRE11, MCL1, MEN1, IL13, IGF1R, IL7R, MPL, LZTR1, IGF2, IRF1, MAP3K1, LYN, HRAS, HNF1B, MET, IRF2, HNF1A, JUN, INPP5D, IDH2, LMO1, JARID2, IKBKE, MDM2, MLLT10, MGMT, MITF, LYST, MAP2K4, KIT, JAK2, KRAS, ID3, IKZF2, IRF8, KMT2A, IKZF1, JAK3, LEF1, IKZF3, JAK1, KDM2B, MLPH, KIF1B, KDM5A, MED12

Column: kcbt-20-01-1504720-s001.docx-0-MSH2
Caption: Supplemental Material
Genes (57): MYNN, NOTCH2, POLE, PRKAR1A, MYCL, PALB2, PMS1, MYCN, PAG1, MUTYH, PAX5, PRKCI, MTHFR, NF2, NQO1, NFKBIA, NPM1, PRDM1, MSH6, PMS2, PC, MYC, NRAS, PHOX2B, PLCE1, MTOR, PDGFRA, PLK1, NCSTN, PIK3CD, NSD1, NRG1, PIK3R2, PIK3C3, NKX2-1, PIK3R1, PDCD1, PBRM1, PDK1, PPP2R1A, POLD1, POT1, NOTCH1, NTRK1, POLD3, PDGFRB, PRF1, NBN, PHF6, PRKN, MSH3, NF1, NT5C2, MYD88, PIK3CA, PAK3, PTCH1

Column: kcbt-20-01-1504720-s001.docx-0-PTEN
Caption: Supplemental Material
Genes (59): QKI, RAD51, RELN, STAT5B, SMAD4, SDHD, RAD50, SF3B1, RAD21, STAG2, STAT5A, STAT3, RUNX1, SGK1, SMAD3, RNF146, RTEL1, SRC, SLX4, PTPN11, RNF43, SERP2, PTPN2, SDHAF2, RAC1, RICTOR, SOX2, RET, RRM1, SDHC, RASGEF1A, RHOA, SETBP1, RPTOR, SMC1A, SMARCB1, ROS1, PTPRO, SMO, SDHA, SDHB, SPOP, RAD51D, SMARCA4, SMC3, RECQL4, SETD2, STIL, SMAD2, SH2D1A, SMAD7, RB1, RAD51C, RAF1, SRSF2, RHBDF2, SBDS, PTPN6, RARA

Column: kcbt-20-01-1504720-s001.docx-0-STK11
Caption: Supplemental Material
Genes (54): ZNF217, TOP1, XIAP, TYR, TPMT, ZRSR2, TRAF2, TNFRSF19, CCN6, TSC1, TEKT4, TEK, TRAF5, TGFBR2, YAP1, WT1, TP63, ZNF703, TNFAIP3, TUBB3, SUZ12, XPO1, TP53, XPA, UGT1A1, TLE4, TERT, ZBTB20, TOP2A, UNC13D, TYMS, TSHR, STX11, VHL, TSC2, ZAP70, TRAF3, U2AF1, WRN, TMPRSS2, TMEM127, TNFRSF17, SYN3, TTF1, TCN2, XPC, TET2, STMN1, TNFRSF14, SUFU, STXBP2, XRCC1, VEGFA, TLE1
